Paper: PMC11406575
Gene lists read by software from the paper's tables and supplementary files (Rummagene). Names were converted to human gene symbols, whatever the organism studied; row order is not kept.

Column: ol4c02218_si_001.pdf-1-N1
Genes (8): C4A, C5, C9, C7, C6, C2, C3, C12orf57

Column: ol4c02218_si_001.pdf-2-N1
Genes (7): C4A, C2, C5, C3, C9, C7, C6
